Paper: PMC11379430
Gene lists read by software from the paper's tables and supplementary files (Rummagene). Names were converted to human gene symbols, whatever the organism studied; row order is not kept.

Column: 1414-431X-bjmbr-57-e13550.nxml-Table_2-Gene_ID
Genes (52): JUN, FOXO1, MMP9, PLK1, CXCL8, ICAM1, BAX, TP53, PTEN, SOD2, NFE2L2, TOP2A, CDK1, IL10, NFKBIA, CASP3, HIF1A, SP1, AR, CFLAR, CCL2, MAPK14, CDH1, EGFR, MAPK1, AKT2, FAS, MAPK8, CTNNB1, MAPK3, MMP1, MAP2K1, AURKA, CDK2, RELA, SPP1, IL1B, MTOR, IL6, CCND1, FOXO3, VEGFA, CDKN2A, STAT3, CCNE1, CCN2, GSK3B, CHEK1, PARP1, AKT1, NFKB1, PTGS2

Column: 1414-431X-bjmbr-57-e13550.nxml-Table_3-Core_target
Genes (6): EGFR, HIF1A, MAPK3, STAT3, JUN, AKT1
